Paper: PMC4808439
Source: Rummagene, which extracts columns of genes from supplementary tables. Genes are given as human symbols even where the study used another organism, and not in the table's order.

Column: v1.xml-Table_1-Over-_lapping_gene
Genes (5): MCM7 PRRC2B RBM33 RPL13A RPL3
